Paper: PMC12824687
Source: Rummagene, which extracts columns of genes from supplementary tables. Genes are given as human symbols even where the study used another organism, and not in the table's order.

Column: BLOOD_BLD-2025-028963-mmc4.xlsx-DGE_myeloid_cells-gene
Genes (2326): AAK1, ABCA1, ABCA13, ABCA7, ABHD2, ABHD5, ABI1, ABI3, ABRACL, ABTB1, ACAP1, ACAP2, ACOX1, ACSL1, ACSL4, ACTB, ACTG1, ACTN1, ACTN4, ACTR2, ACTR3, ADA2, ADAM10, ADAM17, ADAM8, ADAP2, ADAR, ADCY7, ADD3, ADGRE2, ADGRE5, ADGRG3, ADIPOR1, ADISSP, ADM, ADPGK, ADSS2, AGFG1, AGL, AGO4, AGPS, AGTPBP1, AGTRAP, AHCTF1, AHNAK, AHR, AIF1, AIMP1, AKAP13, AKAP9, AKIRIN2, AKNA, AKR1A1, ALDH2, ALDH3B1, ALKBH7, ALOX5, ALOX5AP, ALPK1, ALPL, AMPD3, ANAPC11, ANAPC16, ANKRD11, ANKRD12, ANKRD13A, ANKRD13D, ANKRD28, ANKRD44, ANLN, ANP32A, ANP32B, ANP32E, ANPEP, ANXA1, ANXA11, ANXA2, ANXA3, ANXA4, ANXA5, ANXA6, ANXA7, AOAH, AP1S2, AP2M1, AP2S1, AP3S1, APAF1, APBB1IP, APEX1, APH1A, APLP2, APMAP, APOBEC3A, APOBR, APOL6, APP, APPL1, APRT, AQP9, ARAP1, ARAP2, ARF1, ARF6, ARFGEF1, ARG1, ARGLU1, ARHGAP24, ARHGAP25, ARHGAP26, ARHGAP30, ARHGAP4, ARHGAP45, ARHGAP9, ARHGDIA, ARHGDIB, ARHGEF40, ARID1A, ARID1B, ARID3A, ARID4A, ARID4B, ARL4A, ARL4C, ARL5B, ARL6IP1, ARL6IP4, ARL6IP5, ARL8A, ARLN, ARPC1B, ARPC2, ARPC3, ARPC4, ARPC5, ARRB2, ARRDC3, ASAH1, ASAP1, ASGR1, ASPH, ASPM, ATAD2, ATF3, ATF4, ATF5, ATF7IP, ATG16L2, ATG2A, ATG3, ATM, ATOX1, ATP11A, ATP11B, ATP1A1, ATP1B3, ATP2A3, ATP2B1, ATP5F1A, ATP5F1B, ATP5F1C, ATP5F1D, ATP5F1E, ATP5IF1, ATP5MC1, ATP5MC2, ATP5MC3, ATP5ME, ATP5MF, ATP5MG, ATP5MJ, ATP5MK, ATP5PB, ATP5PD, ATP5PF, ATP5PO, ATP6AP1, ATP6AP2, ATP6V0B, ATP6V0D1, ATP6V0E1, ATP6V1A, ATP6V1B2, ATP6V1F, ATP6V1G1, ATP8A1, ATP8B4, ATRX, ATXN1, AURKAIP1, AZI2, AZIN1, AZU1, B2M, B3GNT5, B4GALT5, BACH1, BAG1, BANF1, BASP1, BAX, BAZ1A, BAZ2B, BBLN, BCAP31, BCL2A1, BCL6, BCLAF1, BHLHE40, BICD2, BID, BIN2, BIRC3, BIRC5, BLOC1S1, BLOC1S6, BLTP1, BLVRA, BLVRB, BMP2K, BNIP2, BNIP3L, BOD1L1, BPI, BPTF, BRD2, BRD4, BRI3, BRK1, BSG, BST1, BST2, BTF3, BTF3L4, BTG1, BTG2, BUB3, BZW1, C11orf58, C16orf54, C19orf38, C19orf53, C1GALT1, C1QA, C1QB, C1QBP, C1orf162, C21orf58, C3AR1, C5AR1, C6orf62, C9orf72, CA4, CAB39, CACUL1, CALCOCO2, CALM1, CALM2, CALM3, CALR, CAMKK2, CAMP, CAMTA1, CANX, CAP1, CAPG, CAPN2, CAPNS1, CAPZA1, CAPZA2, CAPZB, CARD16, CARD8, CARS2, CASP1, CASP4, CAST, CAT, CBL, CBX3, CBX5, CCDC125, CCDC69, CCDC85B, CCDC88A, CCDC88B, CCL3, CCL3L1, CCL4, CCL4L2, CCNA2, CCND2, CCND3, CCNDBP1, CCNG2, CCNI, CCNL1, CCNY, CCPG1, CCR1, CCR2, CCT4, CCT5, CCT6A, CCT8, CD14, CD163, CD164, CD177, CD1D, CD24, CD300E, CD300LF, CD302, CD33, CD36, CD37, CD4, CD44, CD46, CD47, CD48, CD52, CD53, CD55, CD58, CD59, CD63, CD68, CD74, CD81, CD83, CD84, CD86, CD93, CD99, CDA, CDC37, CDC42, CDC42EP3, CDC42SE1, CDC42SE2, CDC50A, CDCA7L, CDK1, CDK13, CDKN1A, CDKN2D, CDV3, CEACAM1, CEACAM21, CEACAM3, CEACAM6, CEACAM8, CEBPA, CEBPB, CEBPD, CEBPE, CELF1, CELF2, CENPE, CENPF, CEP350, CEP78, CERT1, CES1, CFD, CFL1, CFLAR, CFP, CHCHD10, CHCHD2, CHD1, CHD2, CHD7, CHI3L1, CHIT1, CHMP1B, CHMP2A, CHMP3, CHMP4B, CHMP5, CHP1, CHST15, CHURC1, CIAO2B, CIB1, CIITA, CIMAP1B, CIRBP, CITED2, CITED4, CKAP4, CKLF, CKS1B, CLC, CLEC10A, CLEC12A, CLEC2B, CLEC4A, CLEC4D, CLEC4E, CLEC5A, CLEC7A, CLIC1, CLINT1, CLK1, CLNS1A, CLTA, CLTC, CMIP, CMPK1, CMTM2, CMTM6, CNBP, CNDP2, CNN2, CNOT1, CNPY3, CNTRL, COL17A1, COMMD6, COMT, COPA, COPE, COPS9, CORO1A, CORO1B, CORO1C, COTL1, COX14, COX17, COX4I1, COX5A, COX5B, COX6A1, COX6B1, COX6C, COX7A2, COX7A2L, COX7B, COX7C, COX8A, COXFA4, COXFA4L3, CPD, CPEB4, CPNE1, CPNE2, CPNE3, CPPED1, CPQ, CPVL, CR1, CREB5, CREBBP, CREBL2, CREBRF, CREG1, CRIP1, CRISP3, CRISPLD2, CRLF3, CRTAP, CRYBG1, CSDE1, CSF1R, CSF2RB, CSF3R, CSGALNACT2, CSK, CSNK1A1, CSNK2B, CSRNP1, CST3, CST7, CSTA, CSTB, CTBS, CTDNEP1, CTDSP1, CTNNA1, CTNNB1, CTSA, CTSB, CTSC, CTSD, CTSH, CTSS, CTSZ, CUX1, CX3CR1, CXCL1, CXCL16, CXCL2, CXCL8, CXCR1, CXCR4, CYB5R4, CYBA, CYBB, CYC1, CYCS, CYFIP1, CYFIP2, CYLD, CYP1B1, CYP4F3, CYRIA, CYRIB, CYSTM1, CYTH1, CYTH4, CYTIP, DAD1, DAPP1, DAZAP2, DBI, DBNL, DCAF7, DCP2, DDIT3, DDT, DDX17, DDX18, DDX21, DDX24, DDX3X, DDX3Y, DDX46, DDX5, DDX6, DDX60L, DEFA3, DEFA4, DEGS1, DEK, DENND10, DENND3, DENND5A, DGAT2, DGKZ, DHFR, DHRS7, DIAPH1, DIAPH2, DICER1, DIP2A, DLGAP5, DMXL2, DNAJA1, DNAJB14, DNAJB6, DNAJC13, DNAJC15, DNAJC5, DNAJC7, DNAJC8, DOCK10, DOCK2, DOCK5, DOCK8, DOK2, DOK3, DPP7, DPYD, DPYSL2, DR1, DRAM2, DRAP1, DSE, DUSP1, DUSP2, DUSP6, DUT, DYNC1H1, DYNC1I2, DYNLL1, DYNLRB1, DYNLT1, DYSF, E2F3, ECHDC1, ECHS1, EDEM1, EDEM3, EDF1, EEF1A1, EEF1B2, EEF1D, EEF2, EFCAB14, EFHD2, EGLN1, EGR1, EGR2, EHBP1L1, EHD1, EID1, EIF1, EIF1AX, EIF1B, EIF2AK2, EIF2S2, EIF2S3, EIF3A, EIF3D, EIF3E, EIF3F, EIF3G, EIF3H, EIF3I, EIF3K, EIF3L, EIF3M, EIF4A1, EIF4A2, EIF4B, EIF4E2, EIF4E3, EIF4EBP1, EIF4EBP2, EIF4G2, EIF4G3, EIF4H, EIF5, EIF5A, EIF5B, ELANE, ELF1, ELF2, ELOB, ELOVL5, EMB, EMILIN2, EML4, EMP3, ENO1, ENPP4, ENTPD1, ENY2, EP300, EPB41, EPB41L3, EPS15, EPSTI1, ERBIN, ERGIC1, ERH, ERICH1, ERO1A, ERP29, ERP44, ESD, ETF1, ETS1, ETS2, ETV6, EVI2A, EVI2B, EVL, EWSR1, EXOC6, EZR, FAM107B, FAM111A, FAM120A, FAM133B, FAM177A1, FAM217B, FAM53C, FAM8A1, FAR1, FAR2, FAU, FBXL5, FBXO5, FBXO9, FCAR, FCER1G, FCGR2A, FCGR3A, FCGRT, FCN1, FERMT3, FES, FFAR2, FGD2, FGD3, FGD4, FGL2, FGR, FIS1, FKBP1A, FKBP2, FKBP5, FKBP8, FLI1, FLNA, FLOT1, FLOT2, FMNL1, FNBP1, FNDC3B, FNIP1, FOLR3, FOS, FOSB, FOSL2, FOXN2, FOXN3, FOXO3, FOXP1, FPR1, FPR2, FPR3, FRAT2, FTH1, FTL, FUOM, FUS, FUT4, FXR1, FXYD5, FYB1, FYN, G0S2, G3BP1, G3BP2, G6PD, GAA, GABARAP, GABARAPL1, GABARAPL2, GADD45A, GADD45B, GADD45GIP1, GALNT1, GAPDH, GAPT, GAS7, GASK1B, GBA1, GBP1, GBP2, GBP4, GCA, GCH1, GCLM, GDI2, GGNBP2, GHITM, GIMAP1, GIMAP4, GIMAP7, GIT2, GK, GLG1, GLIPR1, GLIPR2, GLRX, GLT1D1, GLTP, GLUD1, GLUL, GM2A, GMFG, GNA13, GNAI2, GNAI3, GNAQ, GNAS, GNB1, GNB2, GNB4, GNG2, GNG5, GNS, GOLGA7, GPAA1, GPAT3, GPBP1, GPCPD1, GPI, GPR160, GPR183, GPR27, GPR65, GPSM2, GPSM3, GPX4, GRB2, GRINA, GRK2, GRK3, GRK6, GRN, GSN, GSR, GSTK1, GSTO1, GSTP1, GTF2A2, GTF2I, GTF3A, GTF3C6, GUK1, GYG1, H1-0, H1-10, H1-2, H1-4, H1-5, H2AC6, H2AJ, H2AZ1, H2AZ2, H3-3A, H3-3B, H3C2, H4C3, HACD4, HADHA, HAPSTR1, HBA2, HBB, HBEGF, HCK, HCLS1, HCST, HDGF, HEBP2, HECA, HELZ, HERPUD1, HES1, HEXB, HIF1A, HIGD2A, HINT1, HIPK1, HIPK2, HIPK3, HK2, HK3, HLA-A, HLA-B, HLA-C, HLA-DMA, HLA-DMB, HLA-DOA, HLA-DPA1, HLA-DPB1, HLA-DQA1, HLA-DQB1, HLA-DRA, HLA-DRB1, HLA-DRB5, HLA-E, HLA-F, HLX, HM13, HMGA1, HMGB1, HMGB2, HMGN1, HMGN2, HMGN3, HMOX1, HNMT, HNRNPA0, HNRNPA1, HNRNPA2B1, HNRNPA3, HNRNPAB, HNRNPC, HNRNPD, HNRNPDL, HNRNPF, HNRNPH1, HNRNPH2, HNRNPH3, HNRNPK, HNRNPL, HNRNPM, HNRNPR, HNRNPU, HNRNPUL1, HOOK3, HP, HP1BP3, HPCAL1, HRH2, HSBP1, HSD17B11, HSD17B12, HSP90AA1, HSP90AB1, HSP90B1, HSPA1A, HSPA5, HSPA8, HSPA9, HSPD1, HSPE1, HYCC2, ICAM1, ICAM3, ID2, IDH3G, IDI1, IDS, IER2, IER3, IER5, IFI16, IFI27L2, IFI30, IFI44, IFI44L, IFI6, IFIT2, IFIT3, IFITM2, IFITM3, IFNAR1, IFNGR1, IFNGR2, IFRD1, IGF1R, IGF2R, IGSF6, IKZF1, IL10RA, IL13RA1, IL17RA, IL18, IL18R1, IL18RAP, IL1B, IL1R2, IL1RAP, IL1RN, IL2RG, IL4R, IL6R, IL6ST, INHBA, IPCEF1, IQGAP1, IQGAP2, IQSEC1, IRAG2, IRAK3, IRF1, IRF2, IRF2BP2, IRF7, IRF8, IRS2, ISG15, ISG20, ITGAL, ITGAM, ITGAX, ITGB1, ITGB2, ITM2B, ITPR2, ITPRIP, ITSN2, IVNS1ABP, JAK1, JAK2, JAK3, JAML, JDP2, JMJD1C, JPT1, JTB, JUN, JUNB, JUND, KANSL1, KAT6A, KATNBL1, KBTBD7, KCNE3, KCNJ15, KCTD12, KDELR1, KDELR2, KDM2A, KDM3A, KDM5A, KDM6B, KDM7A, KHDRBS1, KIAA0232, KIAA0319L, KIAA0513, KIAA0930, KIDINS220, KIF11, KIF1B, KIF5B, KLF10, KLF13, KLF2, KLF3, KLF4, KLF5, KLF6, KLF7, KMT2C, KMT2E, KNL1, KPNB1, KRAS, KRT10, KTN1, KYNU, LACTB, LAIR1, LAMP1, LAMP2, LAMTOR1, LAMTOR2, LAMTOR4, LAMTOR5, LAP3, LAPTM4A, LAPTM5, LASP1, LAT2, LBR, LCN2, LCOR, LCP1, LCP2, LDHA, LDHB, LENG8, LEPROT, LFNG, LGALS1, LGALS2, LGALS3, LGALS9, LGALSL, LILRA2, LILRA5, LILRB1, LILRB2, LILRB3, LIMD2, LIMK2, LIMS1, LIN7A, LIPA, LITAF, LMAN2, LMNA, LMNB1, LMO2, LMO4, LNPEP, LNPK, LPAR2, LPAR6, LPCAT1, LPCAT2, LPGAT1, LRCH4, LRG1, LRP1, LRP10, LRRC25, LRRFIP1, LRRK2, LSM3, LSM4, LSM5, LSM6, LSM7, LSM8, LSP1, LST1, LTA4H, LTAP1, LTB, LTB4R, LTF, LUC7L3, LY6E, LY86, LY96, LYN, LYPLA1, LYSMD2, LYST, LYZ, M6PR, MACF1, MACROH2A1, MAF, MAFB, MAP1LC3B, MAP2K3, MAP2K6, MAP3K1, MAP3K2, MAP3K3, MAP3K8, MAP4K4, MAPK1, MAPK14, MAPKAPK2, MAPKAPK3, MAPRE1, MARCKS, MARCKSL1, MARK3, MAT2A, MAVS, MAX, MBD2, MBD4, MBNL1, MBOAT2, MBOAT7, MBP, MCEMP1, MCL1, MCOLN1, MCRIP1, MCTP2, MDH2, MDM4, ME2, MECP2, MED13L, MEF2A, MEF2C, MEFV, MEGF9, METAP2, METRNL, METTL9, MFSD1, MGAM, MGAT1, MGAT4A, MGST1, MGST3, MICOS10, MICOS13, MID1IP1, MIDN, MIER1, MIS18BP1, MKI67, MKNK1, MKNK2, MKRN1, MLF2, MMADHC, MME, MMP25, MMP8, MMP9, MNDA, MOB1A, MOB3A, MORF4L1, MOSPD2, MPEG1, MPHOSPH9, MPO, MRPL20, MRPL33, MRPL41, MRPL51, MRPL52, MRPL54, MRPL57, MRPS21, MS4A3, MS4A6A, MS4A7, MSL1, MSL3, MSN, MSRA, MSRB1, MT-ATP6, MT-CO1, MT-CO2, MT-CO3, MT-CYB, MT-ND1, MT-ND2, MT-ND3, MT-ND4, MT-ND4L, MT-ND5, MT2A, MTDH, MTF1, MTF2, MTHFD2, MTMR3, MTMR6, MTPN, MX1, MX2, MXD1, MXD4, MYADM, MYB, MYCBP2, MYD88, MYDGF, MYH9, MYL12A, MYL12B, MYL6, MYLIP, MYO1F, MYO1G, MYO5A, MYO9B, MZT2B, N4BP1, N4BP2L2, NAA38, NAAA, NABP1, NACA, NADK, NAGA, NAGK, NAIP, NAMPT, NAP1L1, NAPA, NAPRT, NARS1, NBEAL2, NCAPD2, NCBP3, NCF2, NCF4, NCKAP1L, NCOA1, NCOA2, NCOA4, NCOR1, NDFIP1, NDRG1, NDUFA1, NDUFA11, NDUFA12, NDUFA13, NDUFA2, NDUFA3, NDUFA6, NDUFAB1, NDUFB1, NDUFB10, NDUFB11, NDUFB2, NDUFB3, NDUFB4, NDUFB5, NDUFB7, NDUFB8, NDUFB9, NDUFC2, NDUFS5, NDUFS6, NDUFS7, NDUFS8, NDUFV2, NEDD8, NEDD9, NFAM1, NFE2, NFE2L2, NFIL3, NFKB1, NFKBIA, NFKBIZ, NHERF1, NHSL2, NIBAN1, NICOL1, NIN, NINJ1, NIPBL, NIPSNAP2, NKG7, NKTR, NLRC4, NLRP12, NLRP3, NMI, NONO, NOP10, NOP53, NOTCH1, NOTCH2, NPC2, NPEPPS, NPM1, NPTN, NQO2, NR3C1, NR4A1, NR4A2, NRBF2, NRGN, NRIP1, NSA2, NSD2, NSD3, NSUN5, NT5C2, NTNG2, NUCB2, NUCKS1, NUCLEOLIN, NUDT3, NUMB, NUP214, NUP50, NUP58, NUSAP1, NXPE3, OAS1, OAS2, OAZ1, OAZ2, OCIAD1, OGA, OGFR, OGFRL1, OGT, OLFM4, OLR1, ORAI2, ORM1, ORMDL1, OS9, OSBPL11, OSBPL8, OSCAR, OSM, OST4, OSTC, OSTF1, OTUD1, OTULINL, OXA1L, P2RY13, P4HB, PA2G4, PABPC1, PABPC4, PABPN1, PADI2, PADI4, PAG1, PAIP2, PAK1, PAK2, PAPOLA, PARK7, PARP14, PARP8, PARVG, PAXBP1, PBRM1, PBX2, PCBP1, PCBP2, PCLAF, PCMT1, PCNA, PCNX1, PDCD10, PDCD6IP, PDE4B, PDE4D, PDIA3, PDIA6, PDLIM7, PDS5B, PDXK, PDZD8, PEA15, PEBP1, PECAM1, PELI1, PER1, PET100, PFDN2, PFDN5, PFKFB2, PFKFB3, PFKL, PFN1, PGAM1, PGD, PGGHG, PGK1, PGLS, PGLYRP1, PHACTR1, PHACTR2, PHB2, PHC2, PHC3, PHF20L1, PHF21A, PHIP, PHPT1, PIAS1, PICALM, PIK3AP1, PIK3CB, PIK3CD, PILRA, PIM3, PIP4P2, PJA2, PKM, PKN1, PKN2, PLAC8, PLAUR, PLBD1, PLCB2, PLCG2, PLD3, PLEC, PLEK, PLEKHA2, PLEKHB2, PLEKHO1, PLK3, PLP2, PLSCR1, PLXDC2, PLXNB2, PLXNC1, PNISR, PNN, PNPLA2, PNRC1, POLE, POLE4, POLR1D, POLR2E, POLR2J, POLR2L, POMP, POU2F2, PPA1, PPDPF, PPIA, PPIB, PPIF, PPIG, PPIP5K2, PPM1B, PPP1CA, PPP1CB, PPP1CC, PPP1R10, PPP1R12A, PPP1R14B, PPP1R15A, PPP1R15B, PPP1R18, PPP2CA, PPP2R2A, PPP2R5A, PPP2R5C, PPP3CA, PPP4C, PPP4R1, PPT1, PRAM1, PRCP, PRDM1, PRDM2, PRDX1, PRDX3, PRDX5, PRDX6, PRELID1, PREX1, PRKAA1, PRKACA, PRKAR1A, PRKCB, PRKCD, PRKDC, PRMT2, PRMT2IP, PRNP, PROK2, PRP4K, PRPF38B, PRPF40A, PRR13, PRRC2C, PSAP, PSMA1, PSMA2, PSMA3, PSMA4, PSMA5, PSMA7, PSMB1, PSMB2, PSMB3, PSMB4, PSMB6, PSMB7, PSMB8, PSMB9, PSMD8, PSME1, PSME2, PSMG2, PSTPIP1, PSTPIP2, PTAFR, PTBP1, PTBP3, PTEN, PTGER4, PTGES3, PTGS2, PTK2B, PTMA, PTP4A1, PTP4A2, PTPN12, PTPN18, PTPN2, PTPN22, PTPN6, PTPN7, PTPRC, PTPRE, PTPRJ, PTTG1IP, PTX3, PUM1, PXN, PYCARD, PYGL, QKI, QPCT, QSOX1, R3HDM4, RAB10, RAB11A, RAB11FIP1, RAB13, RAB14, RAB18, RAB1A, RAB21, RAB27A, RAB2A, RAB31, RAB32, RAB3D, RAB5C, RAB5IF, RAB7A, RAB8A, RAB8B, RABAC1, RAC1, RAC2, RACK1, RAD21, RAF1, RALB, RALBP1, RALGAPA2, RAN, RANBP1, RAP1A, RAP1B, RAP2B, RARA, RASA2, RASGEF1B, RASSF2, RASSF3, RASSF4, RASSF5, RB1, RB1CC1, RBBP4, RBIS, RBL2, RBM17, RBM23, RBM25, RBM26, RBM3, RBM38, RBM39, RBM47, RBM5, RBM8A, RBMS1, RBMX, RBP7, RBPJ, RBX1, RC3H1, RCOR1, RCSD1, REEP5, REL, RER1, RESF1, RETN, REX1BD, RFLNB, RGCC, RGL4, RGS1, RGS10, RGS18, RGS19, RGS2, RHEB, RHOA, RHOB, RHOG, RHOQ, RICTOR, RIF1, RILPL2, RIN3, RIOK3, RIPOR2, RIT1, RLF, RNASE2, RNASE3, RNASE6, RNASEH2B, RNASEH2C, RNASET2, RNF10, RNF13, RNF130, RNF141, RNF144B, RNF145, RNF149, RNF166, RNF167, RNF181, RNF19B, RNF213, RNF24, RNF7, RNH1, RNPEP, RNPEPL1, RNPS1, ROCK1, ROMO1, RP2, RPL10, RPL10A, RPL11, RPL12, RPL13, RPL13A, RPL14, RPL15, RPL17, RPL18, RPL18A, RPL19, RPL21, RPL22, RPL22L1, RPL23, RPL23A, RPL24, RPL26, RPL27, RPL27A, RPL28, RPL29, RPL3, RPL30, RPL31, RPL32, RPL34, RPL35, RPL35A, RPL36, RPL36A, RPL36AL, RPL37, RPL37A, RPL38, RPL39, RPL4, RPL41, RPL5, RPL6, RPL7, RPL7A, RPL8, RPL9, RPLP0, RPLP1, RPLP2, RPN1, RPN2, RPS10, RPS11, RPS12, RPS13, RPS14, RPS15, RPS15A, RPS16, RPS17, RPS18, RPS19, RPS19BP1, RPS2, RPS20, RPS21, RPS23, RPS24, RPS25, RPS26, RPS27, RPS27A, RPS27L, RPS28, RPS29, RPS3, RPS3A, RPS4X, RPS4Y1, RPS5, RPS6, RPS6KA1, RPS6KA3, RPS7, RPS8, RPS9, RPSA, RRAGD, RRM1, RRM2, RSL1D1, RSL24D1, RSRC2, RSRP1, RSU1, RTF1, RTF2, RTN3, RTN4, RTRAF, RUNX1, RXRA, RYBP, S100A10, S100A11, S100A12, S100A4, S100A6, S100A8, S100A9, S100P, S1PR4, SAMD9, SAMD9L, SAMHD1, SAMSN1, SAP18, SAP30, SARAF, SASH3, SAT1, SAT2, SBNO1, SCAF11, SCAND1, SCARB2, SCIMP, SCP2, SCPEP1, SDCBP, SDHD, SEC11A, SEC14L1, SEC22B, SEC31A, SEC61B, SEC61G, SEC62, SEC63, SECTM1, SELENOF, SELENOH, SELENOK, SELENOT, SELENOW, SELL, SELPLG, SEM1, SEMA4D, SENP6, SERBP1, SERF2, SERINC1, SERINC3, SERP1, SERPINA1, SERPINB1, SERPINB10, SERPINB6, SERPINB9, SET, SETX, SF1, SF3B1, SF3B2, SF3B5, SF3B6, SFPQ, SFT2D1, SFXN1, SGK1, SGK3, SH2B3, SH3BGRL, SH3BGRL3, SH3BP2, SH3BP5, SH3GLB1, SH3KBP1, SHISA5, SHKBP1, SHOC2, SHTN1, SIGLEC1, SIGLEC14, SIPA1, SIRPA, SIRPB1, SKAP2, SKIL, SKP1, SLA, SLC11A1, SLC12A6, SLC15A3, SLC15A4, SLC16A3, SLC24A4, SLC25A24, SLC25A3, SLC25A37, SLC25A5, SLC25A6, SLC2A3, SLC2A5, SLC36A4, SLC37A3, SLC38A2, SLC40A1, SLC43A2, SLC44A1, SLC44A2, SLC6A6, SLC71A2, SLC75A1, SLC7A7, SLC8A1, SLCO3A1, SLCO4C1, SLIRP, SLK, SLPI, SLTM, SMAP2, SMARCA2, SMC1A, SMC3, SMC4, SMCHD1, SMCO4, SMDT1, SMG1, SMIM14, SMIM26, SNAP23, SNRK, SNRPB, SNRPB2, SNRPD1, SNRPD2, SNRPD3, SNRPE, SNRPF, SNRPG, SNU13, SNX10, SNX17, SNX18, SNX2, SNX27, SNX3, SNX5, SNX6, SOCS3, SOD1, SOD2, SON, SORL1, SORT1, SOS2, SP1, SP100, SP110, SP3, SPAG9, SPCS1, SPCS2, SPCS3, SPG21, SPI1, SPINT2, SPN, SPOPL, SPTBN1, SPTLC2, SQOR, SQSTM1, SREK1, SRGN, SRP14, SRP72, SRP9, SRPK1, SRRM1, SRRM2, SRSF1, SRSF10, SRSF11, SRSF2, SRSF3, SRSF4, SRSF5, SRSF6, SRSF7, SRSF9, SSB, SSBP1, SSH2, SSR1, SSR2, SSR3, SSR4, SSU72, ST13, ST8SIA4, STAB1, STAG2, STAT1, STAT2, STAT3, STAT5B, STAT6, STEAP4, STK10, STK17A, STK17B, STK38, STK4, STK40, STMN1, STMP1, STOM, STT3B, STX11, STX3, STX7, STXBP2, STXBP5, SUB1, SUCO, SULF2, SULT1A1, SULT1B1, SUMO1, SUMO2, SUMO3, SUPT4H1, SUSD3, SUSD6, SUZ12, SVIL, SVIP, SYAP1, SYF2, SYK, SYNCRIP, SYNE1, SYNE2, SYNGR2, TAB2, TACC1, TACC3, TAF10, TAF7, TAGAP, TAGLN2, TALDO1, TANK, TAOK1, TAOK3, TAPBP, TAX1BP1, TBC1D10C, TBCA, TBL1X, TBL1XR1, TBXAS1, TCEA1, TCF25, TCF4, TCIRG1, TCN1, TDP2, TECR, TENT5A, TES, TESC, TET2, TFEC, TFF3, TGFB1, TGFBI, TGFBR1, TGFBR2, TGOLN2, THEMIS2, TIMM13, TIMM8B, TIMP1, TIMP2, TKT, TLE3, TLE4, TLE5, TLN1, TLR1, TLR2, TLR4, TLR8, TM9SF2, TM9SF3, TMA7, TMBIM4, TMBIM6, TMCC3, TMED10, TMED2, TMED5, TMEM123, TMEM14B, TMEM14C, TMEM154, TMEM160, TMEM165, TMEM167A, TMEM170B, TMEM176A, TMEM176B, TMEM205, TMEM219, TMEM230, TMEM258, TMEM33, TMEM50A, TMEM59, TMEM63A, TMEM71, TMEM91, TMOD3, TMPO, TMSB10, TMSB4X, TMT1A, TMX1, TMX4, TNFAIP2, TNFAIP3, TNFAIP6, TNFAIP8, TNFRSF10C, TNFRSF14, TNFRSF1A, TNFRSF1B, TNFSF10, TNFSF13B, TNRC6B, TOB1, TOMM20, TOMM22, TOMM7, TOP1, TOP2A, TOP2B, TOPBP1, TOR1AIP1, TP53I11, TP53INP1, TPI1, TPM1, TPM3, TPM4, TPP1, TPR, TPST2, TPT1, TPX2, TRA2A, TRA2B, TRABD, TRAM1, TRAPPC1, TREM1, TRIB1, TRIM22, TRIM38, TRIM44, TRIM8, TRIP12, TRIR, TRMT112, TRPS1, TSC22D3, TSEN34, TSPAN14, TSPAN2, TSPAN4, TSPO, TTC14, TTC3, TTYH3, TUBA1A, TUBA1B, TUBA4A, TUBB, TUBB4B, TUFM, TUT7, TWF2, TXN, TXN2, TXNDC17, TXNIP, TYMP, TYMS, TYROBP, UBA52, UBALD2, UBB, UBC, UBE2B, UBE2D1, UBE2D2, UBE2D3, UBE2H, UBE2I, UBE2J1, UBE2K, UBE2L3, UBE2L6, UBE2R2, UBL3, UBL5, UBN1, UBR2, UBR4, UBXN1, UBXN11, UBXN2B, UBXN4, UCP2, UFC1, UFM1, UGCG, UGP2, UHMK1, ULK1, UNC93B1, UPP1, UQCR10, UQCR11, UQCRB, UQCRC1, UQCRC2, UQCRFS1, UQCRH, UQCRQ, USF2, USP1, USP10, USP15, USP3, USP32, UTRN, UXT, VAMP2, VAMP3, VAMP5, VAMP8, VAPA, VASP, VAT1, VCAN, VCL, VDAC1, VDAC2, VIM, VMA21, VMP1, VNN1, VNN2, VPS13C, VPS28, VPS29, VPS35, VRK1, VSIR, VSTM1, WAC, WARS1, WAS, WASF2, WASHC4, WBP2, WDFY3, WDR1, WDR26, WDR83OS, WIPF1, WNK1, WSB1, WTAP, XAF1, XPO1, XPO6, XRCC5, XRCC6, XRN1, XRN2, YBX1, YBX3, YIPF4, YME1L1, YPEL3, YPEL5, YWHAB, YWHAE, YWHAG, YWHAH, YWHAZ, YY1, ZBED11, ZBTB20, ZBTB7A, ZC3H15, ZDHHC17, ZDHHC18, ZDHHC20, ZEB2, ZFAND5, ZFHX3, ZFP36, ZFP36L1, ZFP36L2, ZFYVE16, ZMAT2, ZNF106, ZNF148, ZNF207, ZNF217, ZNF280D, ZNF281, ZNF292, ZNF331, ZNF385A, ZNF518A, ZNF638, ZNF706, ZNF770, ZNHIT1, ZRANB2, ZSWIM6, ZYX
